Paper: PMC5941690
Gene lists read by software from the paper's tables and supplementary files (Rummagene). Names were converted to human gene symbols, whatever the organism studied; row order is not kept.

Column: 12864_2018_4747_MOESM5_ESM.xls-Sheet1-Unnamed_7
Caption: and grouped them into three major clusters based on the RPKM value (Additional file **5**)  Table S4. The most highly expressed 47 genes and their RPKM values in the six samples. (XLS 24 kb)
Genes (43): FAU, RPS11, FABP4, RPS14, RPL35, RPL32, RPL11, RPS28, FABP5, RPS29, UBB, RPS8, RPLP1, ADIPOQ, RPL31, RPS12, RPL19, RPL39, VIM, TMSB4X, RPL24, RPLP0, CD36, RPS24, RPS3, RPS17, RPSA, RPL4, ACTG1, ITM2B, LGALS1, RPS26, RPS19, TMSB10, RPLP2, RPL7A, MYL6, ZC3H10, UBC, RPS27A, RPS18, UBA52, RPS20

Column: 12864_2018_4747_MOESM6_ESM.xls-GLTPEF-VS-STHPEF-Unnamed_1
Caption: FDR value ≤0.001 and the absolute value of log 2Ratio ≥ 1 (Additional file **6**)  Table S5. DE genes with the FDR value≤0.001 and the absolute value of log 2 Ratio ≥ 1. Gene Length, length of all exon in gene; Expression, reads number that uniquely mapped to gene; P value, p value for hypothesis testing. (XLS 2504 kb)
Genes (1765): TIAM2, DNASE1L2, KCNA2, DPT, STK31, NUMBL, LYL1, SERGEF, AREG, PRICKLE2, SHTN1, NREP, ASB9, PCDH18, MAMLD1, MAP1B, ORMDL3, BIRC5, CTSC, RNF182, HAPLN1, OTULINL, NBL1, SYT7, POU2F2, TBC1D4, FMO1, HAS3, TRIM45, AKNAD1, CHMP2A, ATP4A, KRT18, MPP7, ABTB2, TRHDE, KCNAB3, PCGF5, CPT1C, NTNG1, HS3ST4, P2RY14, STC1, ANKRD23, DLG2, MTHFR, IQSEC2, DTL, HHIPL2, TREX2, RADIL, AMDHD1, JPH2, BCL6B, NR1H4, CREB3L2, PBX1, MYOZ1, RAP1GAP2, DAAM2, FN1, COL4A5, HRC, TSACC, CNST, RND3, NANS, ADIPOR2, JPH4, CITED1, TEX28, HACD2, ADGRG7, ZNF710, MYBPC2, XPNPEP2, DMPK, PGAP4, ZFAND5, RELL1, MEDAG, CTNND2, THPO, GSDMB, ANGPTL4, HHAT, WIPF3, SS18, DKK1, CDS1, KCNAB1, NOL3, WNT11, CPED1, AKR1C3, ZDHHC13, C1QTNF7, FABP4, CEBPA, VASH2, EPSTI1, ZAP70, LST1, SCG3, NOSTRIN, RGS7, HOXD10, GRIN2C, EFCAB5, COL13A1, CFB, RAB3C, DDIT4, SGO1, DZIP1L, LTC4S, SCHIP1, SLC43A3, LPCAT2, KIF11, NDRG3, NCF1, IFI44L, IL16, VSTM5, CDHR1, CIDEC, SLC6A17, NRP2, MOCS1, SLC35F3, CNTN2, ABCA6, SLC38A1, CCDC141, RIOK3, FBXL4, ELN, AURKB, KIF2C, CLIP4, SPAG6, GLRB, CSRP3, CSF2RA, C3AR1, CXCL14, ITGBL1, SP140, DHX58, SYNM, CHRNA5, SYT11, IGF2BP3, SHISA6, LMO2, JUNB, TPBG, ZNF516, CDH13, CBX2, PGM1, FNDC4, LY96, SCN2B, SLC22A4, GJB5, NAAA, HFM1, HOXD11, CTNNAL1, LRP1B, F2RL1, MOV10, SLC2A10, AKAP4, DGKH, PROX1, LRRC15, SGCD, CLEC4A, MCCC1, ACKR3, EMB, S100B, TRPC6, GNA15, OAS2, FGF16, DKKL1, GCAT, RETREG1, TMEM106C, PPARGC1A, CFD, MPHOSPH6, FAM171B, CSNK2A1, AIFM2, SLC66A1, DUSP19, HEPH, CENPF, SEMA3G, ANKEF1, CIDEA, KIF4A, PDCD1LG2, CMKLR1, PPM1E, CYLC1, IFT56, MS4A7, CEMIP, CDKN3, STAP1, MELTF, HTRA3, RECK, NIPSNAP2, EXOSC2, SBSPON, AQP8, MLKL, TNFAIP2, SPTLC2, FAH, TIPE3, CCL24, HS3ST1, ADAMTSL2, SCN2A, FOXRED2, FAM124A, RIGI, ACAD11, SGK2, PPP1R14D, CAB39L, PLEKHA7, GATA4, NIPAL2, WSCD1, ZNF354B, FOXD4L1, ILDR2, TFEC, CD2, GRIA3, ARL4D, PHF19, PLXDC2, WDR27, MMRN1, MFAP4, THSD4, CCDC73, PDE5A, TTYH2, PNCK, CUBN, SERPINB8, SEPSECS, PDP1, CDIP1, SIPA1L1, CNTN3, KCTD8, ADGRB3, SLC2A4, PRKCH, KIF5C, EMCN, SLC22A3, TTPA, AFMID, CDH19, CD276, PDE4B, NIPAL4, CDH2, TFPI2, DQX1, CD274, TSPAN2, OLR1, PLOD2, CMKLR2, ITPR2, UHRF1, PLEKHO1, SCN3B, ME3, ECI2, MYO7A, PTAFR, VIPR2, PRPS2, DKK2, ISYNA1, LYSMD2, NEB, SULT1B1, BMP3, ANGPT2, SYT9, FBN2, SLA2, LHCGR, RAB3B, ARSD, NKD1, ITIH4, NFATC2, SIX2, GPSM1, UCHL1, PAK5, HTR2B, PIMREG, AMY2B, CADPS2, CDCA8, PDE7B, CYSLTR2, DKK3, CAMK2G, DECR1, TAOK1, STX12, GLS, CTTNBP2, KHK, FAM168A, UNC13C, LRRC58, MARCKSL1, PTCHD1, PODXL2, NECAB2, SPAG5, TIPE1, CCNA2, CCT6B, FAM20A, SKA3, PRUNE2, PLXNA4, LRRC17, P3H2, METTL21C, GSAP, STK17B, LYNX1, RFX2, VGLL4, OPN1LW, LRRN3, GABRA1, SLC22A17, STEAP4, PCYOX1L, PTX3, STK39, KCNN2, ITK, DDAH1, APOD, REEP1, ARHGAP22, AJUBA, TPPP, SAMD9, ASB13, ALDH1L1, TMEM176A, GPR176, OCIAD2, DACT2, CTTNBP2NL, ADRA1D, FSTL1, EFEMP2, WHRN, GALNT13, IKZF2, ACP3, MPEG1, MINAR2, ELMO1, ATP8B4, TNS4, PRC1, LYVE1, SRGN, RUNDC3B, BCL6, HRH1, GPAM, HP, B4GALNT3, GFOD1, ARHGAP28, BTLA, PHACTR3, PDE4D, PABPC1L2A, SLITRK2, GM2A, EIF2AK2, HSPB6, MTUS2, SSUH2, MMUT, KERA, C4A, SCPEP1, S100A14, STXBP6, LBR, PDLIM3, MCF2L2, PMP22, TNNC2, MSR1, RNF213, RASAL1, ODC1, CDK3, RASL12, SEMA3C, CAPG, ACE, MUC6, TTC12, CX3CL1, FAM216B, KCNN3, CA2, PCP4, HDAC4, NKAIN1, CD300A, ERAS, TTN, TTC39A, RAB15, CALCRL, RXRG, CDH11, ITPR1, KCNQ3, KL, ATF3, ARNT2, MAP3K2, GALNTL5, AFAP1L2, RHOJ, CENPN, RELT, KLHL3, GPAT4, AFF3, CCNE1, ADAMTS6, NDC80, BPIFC, SP100, NECTIN4, KLHDC8B, NMRK2, EVC, LRRC72, CDCA3, PRRX1, ETS2, PAQR5, PEDS1, MMP23B, SEMA7A, RIC3, SDSL, MAP3K8, DMD, WNT2B, TLCD5, CAP2, KIF18B, HOOK3, TMEM120A, ACOT7, PDLIM1, FKBP10, XIRP2, IFI6, FNBP1, PCCB, OSMR, GLT8D2, LTB4R, AMPH, CD320, LY6E, NMT2, FFAR4, HCK, NHS, LMBRD2, UBE2C, MILR1, F3, RAPGEF5, ST14, NPAS2, DIPK1C, CREB3L3, ATP12A, CENPA, ATP1A2, IL2RB, RAB26, FHL5, AIG1, ADA2, PDE1C, ACAA2, NET1, RAB6B, C6, WASF3, FAM169A, NTRK3, CDCA2, LAT2, FIBIN, TECR, ZNF286A, MCCC2, GCNT1, MTFP1, PPP1R12B, CYRIA, RAB1B, SLC5A3, MROH2B, EPB41L1, ABHD11, LGALS9, CTSS, DPYSL2, NRN1, PPP1R3C, RSPO1, PIF1, TSPYL4, PCDHB10, FAM13C, PRELP, SLC44A5, IFIH1, OLFM1, ZNF26, SUCLA2, GCNT4, MUC2, PTAR1, HNMT, PLAG1, NT5E, AURKC, FREM1, GAS7, S100A1, ODAD2, SHF, PLXDC1, SOSTDC1, PIK3CG, SEC14L3, NDRG4, DCC, CHEK2, OTOR, SNAPC5, ITGA5, SLC6A12, KANK2, RGS6, CCL1, S100A8, CAPN6, VNN1, ASPHD2, PPP1R36, DTX3L, LMTK3, CCL8, TWF2, AKR1B1, RGS2, PPP2R2C, MCOLN2, NT5DC3, ADAMTS19, KCTD15, HID1, BRCA1, ACSBG2, PPIL6, TRIM21, RBPMS2, UCHL3, CASQ1, ICOSLG, KLK10, NEGR1, GABRA3, TNFRSF1B, SLC7A7, CACNG7, MIDN, PPP1R14A, MRE11, DCLK1, RHPN1, PAQR6, CFAP251, ROS1, FAM184A, RAMP1, SPON2, ETFDH, B3GALNT1, CD40, PCDH12, PTN, ITGB1BP2, HADH, CACNB4, ENTPD1, GNAO1, TNFAIP3, MGST1, GRAP, CCDC107, FSTL3, ERG, RIMS3, KLHL4, DGKB, TPPP3, CHRNB4, HOXB9, TAP2, PDGFRA, CHN1, LY86, GBP5, IGSF10, BMP2, TRPC4, SLC35F1, SERPINF2, LIPH, PCDHGA2, CIDEB, FGGY, STAG3, TKT, CCL21, ELMOD1, ANGPT4, MXD3, FABP9, THSD1, KCNN4, TCF23, RNF112, TDRD12, AKAP6, PNMA2, DTX1, LMNTD1, VCAN, PPP4R4, CXCR6, KCNH1, TET1, ANKRD31, TCEAL1, LIPG, HAPLN2, EEF1A2, PFKFB4, TMEM132D, GMFG, PRKAR2B, PKHD1L1, PIR, ADAMTSL4, ATG7, PHF21B, DAPK1, CNTNAP3, CASZ1, ACTC1, IKZF3, SULT1E1, SLIT3, FBP2, MEGF9, SHISA5, PIK3AP1, TGFB3, GPR151, LRRK1, CCBE1, TTLL9, NEO1, CDC42BPG, CCL26, DOCK11, PGAP1, RIPOR2, TBC1D20, ATP10A, UBTD1, PRR13, SFRP4, SRGAP3, C1R, CDYL2, RIMKLA, IRX3, FGB, TNFSF10, COMMD6, PLCG2, JAM2, PARPBP, SMAD1, TLE4, MEIS1, PKIG, HES2, CFI, CHST15, RHBDL2, HIP1, IL33R, BCL2, GRHL1, LLGL1, LIN9, TMEM156, CSRNP3, FDX1, MMP16, ZNF614, PPP1R12A, PRKCD, SORD, VCL, CCDC136, GPRC5A, NRG4, JAM3, CELA1, SIX4, CPXM2, AGRN, BICD1, CBS, CD3G, KIF15, IL3RA, ZNF174, BLNK, OAF, GPLD1, VAV2, CCN5, NLRP1, EFHD1, TENT5B, UST, COL4A6, BUB1, MAP2K6, STOX1, PLEKHG6, RTN2, ATP7A, CERK, CHRNA1, CELA2A, OSR2, VSIG4, ADORA1, GALK1, ZCWPW2, KIF22, SERTAD1, SLC45A3, S100A13, CDHR5, GALNT1, FGF14, SLC10A5, GPR171, BUB1B, GUCY1A2, RAB31, PLK2, MYL1, STPG1, MBOAT1, STAT3, ADAM12, OPRD1, PIK3CD, SBSN, LNPEP, DACT3, LTB4R2, ORAI1, JAML, SLC8A1, PTGIS, NEMP2, SUCLG2, CMTM3, TEAD3, SP140L, EPHB1, CCDC30, NUDT16L1, ALOX5, CRTAC1, EFNA1, CD7, DIXDC1, SLC67A1, HMGB2, TREM2, STING1, DLL4, OSR1, ENC1, ZDHHC9, MDK, PARP12, KCNJ15, MCEE, RNF217, PROCR, NCF4, CDH4, HHIP, CAND2, PIK3IP1, SHROOM3, FOXC2, CACNA1D, SSBP4, NTSR2, SPEG, CMYA5, RAI2, PPFIA2, ANKS1A, PPP2R1B, SYNE2, CLEC1A, AK7, ACMSD, PGM3, JADE2, NXPE4, RUNX1T1, SEMA3D, SLMAP, DDIT4L, PELI3, GRB14, MBP, FMOD, TGFBR2, HGF, PPFIA4, ADAR, NAALADL2, IRF5, EMC3, ANGPTL7, TMEM200A, HSPA6, TSTD1, TGM2, EPHB3, MT1A, IL27RA, FOXC1, GLYCTK, ADAM28, CCL19, BRI3BP, PCSK6, SLC4A11, KRT80, SULF2, GPNMB, MST1R, FAM221B, TMEM144, CCNF, SLC40A1, HUNK, HSH2D, KCNK2, WIF1, RHO, SERPINI1, MVP, ADARB1, NDST4, CCL16, OSBPL6, KNG1, RPL30, TNNT1, GPR35, CNIH2, PDCD4, CGNL1, SPSB1, EYA4, CLEC4F, ANK1, NCF2, TYROBP, GPR156, HK2, ACADL, DLGAP5, CA12, SCG5, NRAP, SCN7A, PAMR1, PHIP, CDH5, GADD45G, PAK1, KCNMA1, RPGRIP1, ENHO, PLN, TIPE2, ADAMDEC1, PLEKHA4, ZFPM2, LDB3, CEP89, WT1, HOXA2, CFAP100, SLITRK6, ZNF554, RELN, WFDC1, GNG4, NEXN, CHST6, TGFBI, ACER3, LDHB, FAM178B, ITGA11, BAALC, TMEFF2, S100A2, NXPE3, S1PR1, BFSP2, TUBG2, NLGN1, ANKRD55, STAB1, REC8, APLNR, AGBL3, FAR2, FAM131B, POPDC1, PCK2, CACNA2D3, CSF1R, TROAP, PLCG1, MLIP, ZNF345, GYS2, SYNC, SOWAHC, EXOC3L1, MYLK, ACTA2, CLDN3, ALCAM, TIFA, VWCE, ZC3H12A, ZNF683, ADGRG6, SCAI, RRM2, UNC13B, BCHE, AOAH, KIRREL3, EPHA3, ACSM3, PLPP3, PARP14, FGD2, TUFT1, IFIT5, TULP2, NTS, WSCD2, KLHL33, SLC24A1, RSAD2, PRKRA, F13A1, SOCS3, RAPGEFL1, LGI4, NOCT, GIPC2, TWIST2, AGPAT2, RAI14, CD22, NOS2, DEF6, HOXB7, ANTXR1, PLAC9, PKP1, CLEC10A, CFAP43, ANKH, BIN1, STX11, FRRS1L, KCTD7, BEX3, PKHD1, FANCD2, KCNB2, NME9, TP53INP1, TINAGL1, RNASE6, DES, ACY1, TSPAN15, TRPS1, PRDM6, NMB, SIRAL2, CHP2, CLIC2, EHHADH, PTPRZ1, CLDN10, CDCP1, FOXM1, CKB, MKI67, RYR3, KCNS2, GCH1, TMEM54, COL4A3, EFR3B, MRPS18A, TNIK, IFIT3, CEP85L, ARRB1, TEX14, PLIN4, CD1B, CRISPLD1, HERC5, SYCP2L, ERP27, NDNF, SGMS2, PNPLA2, IQCN, KRT222, CHRNA3, TMEM255A, DENND2B, SGCG, CRABP1, PARP10, P3H3, FAM180B, FRRS1, CA5B, FADS2, CHML, LACTB2, ITPKA, CREB3L1, IFIT2, KCNIP2, ASIC2, GABRG1, MCTP1, ORAI2, SLC39A12, CMPK2, TOP2A, LHX8, MASTL, TMEM120B, CDH8, GLDC, P4HA1, GEM, PCDH1, MEIOB, COL21A1, DLG3, SMAD9, SCUBE3, CCL4, CD96, C1QC, COLGALT2, HSPA4L, FBXW10, FAM3B, MAP7, KCTD6, RCN3, NFAM1, ENKUR, ADAMTS20, ACAT1, EPB41L4B, IL34, CAV3, ZNF114, TCFL5, PFKFB2, DNAI2, SLC46A2, NCS1, FOLR2, ACO1, AP3B2, ARAP3, MAPK4, N4BP3, ST6GALNAC2, ACTN2, PLTP, EDNRB, LGI2, OLFML2B, ADTRP, NOX5, NPAS4, IMPDH1, RAB29, AMOT, SLC10A6, CLMP, TRIM34, WNT4, IL1R1, C1QB, SCIN, CD6, GDF10, RELB, MGP, SH3BGR, GRK5, CCN4, PRKCZ, PREX2, DEPDC1B, ALKBH6, UBE2L6, DHRS9, B3GNT7, C8B, DNA2, TMEM59L, DGKG, IFIT1, PPP1R1B, CSRP2, SHROOM2, SLC4A4, GATA6, CD55, RASL11A, ZNFX1, BMP7, COL28A1, FRMD8, PAPOLB, RASSF2, NIBAN1, NAP1L5, TGFBR3, TH, ACSM2B, PLA2G4A, HTR7, FAM221A, EFCC1, KYNU, DPP10, HERC6, SH2D4A, FOXH1, SLC29A4, BNIP3, IL17B, CXCL11, SEMA4D, SYDE2, HECTD2, DNAH2, MEST, CHKA, SPESP1, ALDH6A1, TNFSF4, PDE11A, MMP11, CPVL, USP2, EPYC, RNASEL, TMED9, GPD1, MME, FRMD5, ISM1, TTC29, CXCL9, NEFM, LURAP1, NECAB3, UPK1B, NOXO1, ACTG2, CLDN1, CLDN11, WDR25, HEBP2, CARD11, DUT, SHROOM1, CDH6, LRRC27, NCAM1, KIF5A, BBS9, CCNB2, CD53, CTSW, SERPINA5, ZNF227, SLC45A4, E2F8, GLB1, GTSE1, CHRD, CD109, SYT4, GRIK4, ACKR1, AGPAT4, NXN, LHFPL6, TNFSF15, PON3, THBD, MLXIPL, BMPER, ENO2, PRDM1, TAGLN, SIPA1L2, PKM, KCNMB1, AGT, ATP2B3, TNFRSF25, HTR1B, ZFP37, ARSA, SUSD4, HACL1, TBX15, FOXP2, RHBG, BMPR2, ABRACL, SOX4, KLHL23, STMN4, P2RX5, CCDC39, DUSP26, PELI2, TG, CCNB1, FRZB, PPEF1, MPZ, CBLN3, CAPN5, CEP55, KLHL1, SPTLC3, RBM46, TMEM107, STXBP2, TMEM106A, DOCK4, CCDC3, RAMP3, N4BP2, ADIPOQ, RNF128, GFRA1, GPR143, OLFM2, PMVK, IL22RA1, PDZRN4, S100A12, SERTAD4, LYPD6, PICALM, LRRC36, EOMES, LEP, ANKS4B, C1QTNF3, SLC15A3, PLD1, MYOF, SHCBP1, RHOBTB3, ECSCR, KLHL41, ACSM5, KLKB1, HHATL, F5, PLA2R1, EPHA7, SRPK3, IRF4, ATP2A1, TMED8, ACTA1, PERP, LGALS3BP, SORBS2, SPC24, SLC2A12, PID1, TTYH3, ART4, SGIP1, MTMR7, LRG1, SPTA1, HSD17B10, BMX, ANKLE1, TPM2, ETFB, CLDN15, ST6GALNAC6, STEAP2, ARSL, KRT19, NFIX, FRAS1, KLF5, CDH3, MNMIP1, ARHGAP11A, NPY1R, PDLIM4, EPHB2, MELK, CREG2, CLEC4E, C2, ATP23, GYG2, KCNG1, THRSP, NBEA, DENND2C, P2RY13, FBXO32, NPNT, ITGA8, FEZ1, MID1, SHOX2, IFNGR1, FBXL18, FLRT2, SEC14L2, PCLAF, ADGRD1, CLEC7A, SOX6, ADCY3, PDE6B, SH2D1A, PTGFRN, PRSS35, AK2, EFCAB9, LURAP1L, SLC16A4, FHL3, CDCA4, PDE6A, KLB, ARID5B, ANGPTL1, ATP2A3, MXRA7, HAVCR2, PKIB, C1S, CTNNA3, ASAH2, DPYSL3, FAM43A, ARL10, CD164L2, ADM, MICAL2, SLC9B2, GATA5, ZBED6, VNN2, CLEC17A, SALL4, DECR2, TAMALIN, SESN2, ENPP5, ARHGEF5, PEX19, PRSS23, GZMK, SHC2, TNFSF8, SPOCK1, HHEX, KIF20A, FGF11, SLC39A14, NBEAL1, ARRDC5, CPNE9, GRIK2, KBTBD12, AIFM3, CXADR, PRKG2, CLEC6A, SLC41A2, HADHB, SYNPO2, NFAT5, FBXO2, LPIN1, VWA3B, CYP2A6, TAF1A, HOOK1, CLSTN2, MEI1, GALNT12, FMO5, GPR173, SH3GLB1, SFRP1, PADI1, ACADVL, RTN4RL1, ADGRL1, IFI44, PDLIM2, ZNF565, ARHGEF25, TMC8, LILRA6, RASL11B, FAM124B, KIAA0408, SPARCL1, CAMK1D, MT2A, ELAPOR2, CKM, ACVR1C, FHL2, RBM43, PPM1K, SVOP, CTSK, UGT8, SORCS1, IER3, NR4A1, STAT2, RRAD, GRIA1, PRXL2A, TALDO1, CTHRC1, PARL, IFI35, HEATR4, PDPN, GADD45B, FBP1, FPGS, PKNOX2, ITPR3, ANO10, CCL23, DYDC1, GDPD1, FBXL22, GPSM2, POPDC3, DDC, ROR1, MYBPC1, GRAMD2B, ABCG8, DLEC1, CD101, MOXD1, CMTR2, PML, VKORC1L1, EML6, TRMT9B, S100G, SAA1, C7, KCNA4, LDB2, LDHA, ISLR, STEAP1, MPZL2, NUSAP1, ANGPTL5, ACSF2, SLC16A10, PLP1, PRR11, TMOD1, AGMAT, LOX, HINT1, KLHL38, PDZK1IP1, PNPLA4, CSGALNACT1, STK32A, EFNB2, PLD5, MYCN, FAM117B, WWC1, CYBB, SQOR, SEMA5A, RARRES1, NACC2, LXN, WFIKKN2, SLC7A2, NMI, COX5A, TVP23A, ARHGEF28, C1QA, PARP9, TNNI2, FN3K, GXYLT2, SARDH, BFSP1, PLCB4, RTL1, PI15, SPI1, PTP4A3, IRF9, STEAP3, TEN1, RGS22, PCP4L1, TGFB1I1, CD34, HTRA1, GPR19, FITM2, NLRP3, ZBTB37, RHBDD2, PGM5, USP54, HTR4, PNOC, TSPOAP1, FGL2, PRIMA1, GSTA1, IRAG1, RABEPK, BST1, SULT2B1, KIFC1, ABI3BP, EFS, ELP6, ATG16L2, ALX1, TMEM35A, LRRC4C, LAPTM5, KCNT2, MSC, NLRC4, APCDD1, FILIP1L, CLEC4G, SLC27A6, NKG7, SEC24D, PRKCB, SLCO4C1, DDI2, ZDHHC2, TAL1, DPEP2, MERTK, NR2E1, SESN3, COL23A1, SLC25A35, BAIAP2L1, NPY5R, COL14A1, OSBPL5, PALM2AKAP2, SNCAIP, CDC42EP5, PTPRK, ATF7IP2, IL20RA, ECHDC3, KRT10, KHDRBS3, CLCA2, SLC9A9, AVPI1, PRSS57, BEND6, CAMKMT, PLCE1, CCDC68, GLIS2, PDGFC, GALNT10, MUC20, CCDC160, SCN3A, MAMDC2, NFASC, ARPC1A, ACSS3, BCL2L15, RGS18, KCTD12, LGR5, CXCR4, LTBP1, ENPEP, CPZ, CCDC146, DSCAML1, SNCG, DSTN, MAL2, ABCA4, NEIL2, LMO3, TCERG1L, B4GALT6, NEK2, FRMD4B, PLAT, SLC25A29, TAFA5, ZNF521, ITGA9, IRF1, EXD1, KIT, MPC2, FBLIM1, GLYAT, CNTN4, CFAP45, DPEP3, MANSC1, GZMM, ZBP1, DHRS7, RCL1, EPS8L2, GLRX2, PTPN22, TANC2, CH25H, PKP2, ENTREP1, KCTD19, DSEL, PTPN20, RAB27B, SPRY1

Column: 12864_2018_4747_MOESM1_ESM.xls-Sheet1-Table_S1_Primers_used_in_qRT-PCR
Caption: (solute carrier family 27 member 6), SCD (stearoyl-CoA desaturase), THRSP (thyroid hormone responsive protein), ALDH**1**  Table S1. Primers used in qRT-PCR. (XLS 19 kb)
Genes (7): RPL13A, GPI, PPT1, THRSP, SLC27A6, SCD, ALDH1A1
